Paper: PMC8787064
Gene lists read by software from the paper's tables and supplementary files (Rummagene). Names were converted to human gene symbols, whatever the organism studied; row order is not kept.

Column: fgene-12-793306.nxml--Gene_ID
Caption: templates for all qPCR reactions. Primers for each GOI were created using Primer3 (https://primer3.org) (**Table 1**)  BLAST results for RDA probes. Searches performed at NCBI using BLASTX algorithm and the non-redundant database (nr) with default search parametersE-value17βHSD1417βHSD12C3CTSLNPC2EIPTCH3DHHSMOGLI2VTG
Genes (7): SMO, SERPINB1, DHH, C3, NPC2, CTSL, GLI2
